Source: Rummagene, which extracts columns of genes from supplementary tables. Genes are given as human symbols even where the study used another organism, and not in the table's order.

Genes (14): MS4A4A, VSIG4, CD1C, CD8B, HLA-DPA1, NRP1, CD79A, CCR7, HLA-DQB1, PTGS2, ITGAM, IRF5, ITGAX, HLA-DRA
Column: ijgm-15-2607.nxml--Immune_Cell
Caption: explore expression correlation between RRM1 and immune cell biomarkers in HCC. As shown in **Table 2**  Association Between RRM1 and Biomarkers of Immune Cells in HCC Analyzed by GEPIAB cellCD79ACD8+ T cellCD8BCD4+ T cellM1 macrophageIRF5PTGS2M2 macrophageVSIG4MS4A4ANeutrophilITGAMCCR7Dendritic cellHLA-DQB1HLA-DRAHLA-DPA1CD1CNRP1ITGAX

Paper: PMC8910518
